Source: Rummagene, which extracts columns of genes from supplementary tables. Genes are given as human symbols even where the study used another organism, and not in the table's order.

Genes (70): CSTB, CHIT1, SPON1, ALCAM, KLK6, TRRAP, CDH5, AZU1, SELP, SCGB3A2, CCL22, PCSK9, SFTPD, GRN, IL6R, TNFRSF10C, LTBR, CTSD, IGFBP7, ICAM2, FAS, PGLYRP1, TIMP4, EGFR, TNFSF13B, CCL15, TNFRSF1A, TNFRSF14, ANPEP, SPP1, TREML2, RETN, ITGB2, TFPI, CXCL16, IL17RA, CPA1, DLK1, PON3, TNFRSF1B, CCL24, SELE, CNTN1, EPHB4, MMP3, IL1R1, CD93, CASP3, MB, MMP9, IGFBP1, CHI3L1, PECAM1, IL1R2, FABP4, CCL2, TFF3, TNFRSF11B, CTSZ, PLAUR, MMP2, MEPE, AXL, CD163, CPB1, COL1A1, CCL16, GDF15, HSPG2, MPO
Column: JCSM-13-2551-s001.xlsx-Proteomic_data-Short_name
Caption: fold‐change 0.9, P < 0.0001 were located among those down‐regulated (see Supporting Information, Table **S1**)  Data S1. Supporting Information  Click here for additional data file

Paper: PMC9530516
